Paper: PMC8613247
Source: Rummagene, which extracts columns of genes from supplementary tables. Genes are given as human symbols even where the study used another organism, and not in the table's order.

Column: 41598_2021_2362_MOESM10_ESM.xlsx-Hoja2-Gene
Caption: genomic equivalent weighed 3.3 pg, as previously described by Scherer et al. (Supplementary Table **5**)  Supplementary Table 5
Genes (38): REL NFKBIE B2M GNA13 NOTCH1 EZH2 TNFRSF14 CARD11 PRDM1 CHD2 MYC MAL PIM1 STAT6 CXCR4 NRAS KRAS CCND3 BCL6 MYD88 KMT2D BCL2 EP300 TNFAIP3 CD58 TCF3 TP53 ARID1A ATM MEF2B SOCS1 CDKN2A PAX5 ID3 CREBBP CIITA FOXO1 KMT2A

Column: 41598_2021_Article_2362.nxml--UPN
Caption: collected from the study patients at diagnosis were subjected to targeted sequencing (n = **2**)  Mutational analysis of circulating tumor DNA and formalin-fixed paraffin-embedded tissue samples4BCL2EZH2STAT6CD58MEF2BKMT2DTNFRSF14911CARD11CREBBPCCND3CXCR4KMT2A13B2MPIM1SOCS1FOXO1MYD8814TNFAIP31518ARID1AMYCREL1921ATMNFKBIEPRDM1CDKN2ACIITAGNA13222324MALNRASPAX526TCF328EP3003132333537PLCG2POT138404344TP5345KRASID34647
Genes (37): PIM1 MYD88 TNFAIP3 NRAS PLCG2 PRDM1 TP53 FOXO1 TCF3 ATM PAX5 CIITA ID3 EP300 KMT2A CD58 GNA13 B2M MAL BCL2 EZH2 CCND3 NFKBIE CXCR4 ARID1A REL CARD11 CDKN2A POT1 SOCS1 KMT2D MEF2B STAT6 KRAS MYC TNFRSF14 CREBBP

Column: 41598_2021_2362_MOESM8_ESM.xlsx-Hoja1-HGNC_symbol
Caption: (SOPHIA GENETICS, Switzerland) targeted panel, given that it targets 54 relevant genes in lymphomagenesis (19**3**)  Supplementary Table 3
Genes (54): PTEN BRAF BIRC3 POT1 CCND1 PLCG2 CDKN2A PTPN11 NRAS B2M NFKBIE SOCS1 FOXO1 PRDM1 CARD11 CHD2 EP300 STAT6 CD58 PIM1 KMT2D CCND3 CIITA BCL6 XPO1 MAL NOTCH1 GNA13 ID3 CDKN2B CREBBP BTK SF3B1 PAX5 MYD88 ATM CD79B TNFRSF14 MYC KRAS ARID1A REL FBXW7 TP53 EZH2 NOTCH2 MEF2B CXCR4 BCL2 KMT2A TCF3 IRF4 CD79A TNFAIP3

Column: 41598_2021_2362_MOESM8_ESM.xlsx-Hoja1-Ensembl_ID
Caption: (SOPHIA GENETICS, Switzerland) targeted panel, given that it targets 54 relevant genes in lymphomagenesis (19**3**)  Supplementary Table 3
Genes (52): POT1 SF3B1 XPO1 CXCR4 BRAF CD79A PRDM1 PIM1 CARD11 EZH2 ATM NFKBIE FOXO1 IRF4 CD79B MYC FBXW7 BCL2 MAL STAT6 TCF3 KRAS CDKN2B MYD88 CIITA GNA13 CCND1 TNFRSF14 NOTCH1 PTEN B2M BCL6 EP300 CD58 TNFAIP3 CDKN2A NRAS CREBBP PTPN11 TP53 KMT2D BIRC3 PAX5 CHD2 REL ARID1A NOTCH2 BTK SOCS1 PLCG2 CCND3 ID3
